Paper: PMC9925367
Gene lists read by software from the paper's tables and supplementary files (Rummagene). Names were converted to human gene symbols, whatever the organism studied; row order is not kept.

Column: 40854_2023_Article_457.nxml--Frequency_Bands
Caption: D1D2D3D4D5D6D7D8D9D10D11
Genes (6): UBA7, CENPX, DIO3, ACKR2, DIO2, MAB21L3
